Paper: PMC12328722
Source: Rummagene, which extracts columns of genes from supplementary tables. Genes are given as human symbols even where the study used another organism, and not in the table's order.

Column: 41467_2025_61712_MOESM3_ESM.xlsx-D1_Candidate_vs_Decoy_Genes-Supplementary_Data_1_Candidate_vs_Decoy_Genes_and_Final_Clinical_Scores
Genes (20): AHR, CEP164, CFAP43, CLCN1, COL3A1, DYSF, FAN1, ITPR3, KCNH8, LRPPRC, LTBP4, MYO18B, NEK8, OTOGL, PNPT1, PPP6R1, PRG4, SPTBN5, TPP2, UNC5C

Column: 41467_2025_61712_MOESM3_ESM.xlsx-D3_De_novo_rec_AI_predictors-Supplementary_Data_3_De_novo_cohort-level_recurrence_of_missense_variants_scored_with_AlphaMissense_and_PrimateAI3D; 41467_2025_61712_MOESM3_ESM.xlsx-D3_De_novo_rec_AI_predictors-Unnamed_1
Genes (621): AACS, AARS1, ABCA1, ABCA13, ABCA3, ABCA6, ABCC5, ABHD15, ACAD10, ACO1, ACTN1, ACTN3, ADAM12, ADAMTS10, ADAMTS18, ADAMTS2, ADCY5, ADCY7, ADCY8, ADCY9, ADGRB2, ADGRE5, ADGRV1, AFAP1, AFG3L2, AGAP1, AHNAK2, ALG10, ALK, ALPG, ALS2, AMBRA1, AMFR, AMMECR1L, ANAPC4, ANKRD17, ANO1, ANXA13, AOAH, AP5S1, AQP7, ARHGAP22, ARHGAP33, ARHGAP45, ASCL5, ASPH, ASPN, ASXL3, ATP11A, ATP11B, ATP2A3, ATP2C2, ATP5F1A, ATP7B, ATP8A1, ATRNL1, ATXN1L, B4GALT7, BACH2, BANP, BAP1, BCAS3, BHLHE22, BIN1, BIRC6, BLTP1, BLTP2, BMPR2, BMS1, BPIFB6, BRCA2, BRINP2, BRWD1, BTBD17, BTRC, C1R, C1orf146, C5, C6orf89, CACNA1A, CACNA1C, CACNA1E, CADM3, CALM1, CAND1, CANT1, CAPN15, CARMIL3, CBL, CCDC89, CCKBR, CDC42BPB, CDH2, CDK10, CDK19, CDKL2, CEP131, CEP44, CEP97, CFAP46, CFAP53, CFAP58, CFAP61, CHD8, CHKA, CHMP1A, CHRNE, CHSY1, CITED2, CLCN7, CLDN11, CLEC1B, CLNK, CMTR1, CNDP2, CNNM2, CNOT12, CNTN6, CNTNAP1, CNTNAP2, COG4, COL18A1, COL4A1, COL5A1, COL6A3, COPG1, CPAP, CPEB4, CPS1, CROCC, CSMD1, CSNK1A1, CYP27B1, DAAM2, DCAF4, DCHS1, DCTD, DEF6, DENND2A, DGKH, DHX9, DLK2, DNAAF9, DNAH3, DNAH6, DNAH9, DNAJC1, DNAJC6, DNAJC7, DPH7, DSC2, DSCAML1, DSG3, DTNA, DUOX1, DUSP1, DUSP14, DUSP4, EBF3, EBF4, EDN3, EGLN1, EIF2AK2, EIF3B, ELMOD1, EML4, ENGASE, ENPP2, EP400, EPB41L1, EPB41L2, EPHA4, EPHA7, ERICH3, EXOC6, EXOG, EXT1, EZH1, FAHD2A, FAM120A, FAM162B, FAM178B, FAM209A, FASTK, FAT1, FAT3, FAT4, FBH1, FBN2, FBXO28, FBXW5, FCGR2B, FCRL2, FCSK, FHIP2B, FLG, FN1, FOXB1, FOXK2, FSD1L, FSIP2, FUS, G3BP2, GABRB2, GABRG2, GAK, GAN, GDF11, GFM2, GGA3, GJC3, GK3, GLE1, GLI3, GLUL, GOLM2, GPATCH3, GPR180, GRHL2, GRIK4, GRM2, GRM6, GSPT1, GTF2H4, H3-3A, H4C5, HBS1L, HCAR2, HCN4, HEATR1, HECTD1, HERC1, HES2, HNRNPK, HNRNPUL1, HOXA1, HSD11B1, HSD17B6, HSPH1, HYAL3, ICE1, ICE2, IFNA21, IFT122, IGFN1, IGHMBP2, IGSF8, IL12RB2, IL27RA, INKA1, INTS1, IQGAP1, ITGAX, KCNC2, KCNC3, KCNH3, KCNK3, KCNMA1, KDM7A, KIAA1549, KIF1A, KIF21A, KIF5B, KIT, KLB, KLF10, KLF7, KLHL26, KLHL32, KLHL7, KLHL8, KMT2A, KMT2B, KMT2D, KNTC1, KPTN, KRT78, KSR2, KY, LAMA3, LAMA4, LAMA5, LCK, LDLRAD2, LETMD1, LONP1, LRP2, LRRC27, LRRC36, LRRC7, LRRC8A, LRWD1, LYRM1, MACIR, MADD, MAN1B1, MAN2C1, MAP1B, MAP2K7, MBD6, MCM2, MCM6, MED12L, MED13, MED13L, MEGF11, MEI4, MEP1A, MGA, MGAM2, MGAT1, MIB2, MICU3, MINDY3, MON2, MORC3, MRC1, MROH1, MRPS12, MRPS15, MRTFB, MSH2, MSLN, MTMR9, MTTP, MUC17, MUC5B, MUL1, MXD1, MYBBP1A, MYBL1, MYBPC1, MYBPC3, MYEF2, MYO10, MYO1F, MYO3B, MYO5C, MYO9B, NACA, NAPRT, NBEA, NBEAL2, NCAPD3, NCBP1, NCLN, NCOA2, NDST4, NEB, NEK11, NF1, NHERF4, NISCH, NLRP11, NLRP7, NMD3, NOL9, NOP53, NOTCH1, NPNT, NRAP, NRBP1, NRCAM, NRXN1, NRXN2, NSUN7, NTRK2, NUDC, NUP85, NYAP2, OBSCN, OBSL1, OLFM3, OPA1, OR10H5, OR13C4, OR13F1, OR2H1, OR52E6, ORC4, OSBPL6, OTOL1, OVOL2, OXA1L, OXSM, PCDHB2, PCDHGC5, PCF11, PCGF6, PCP4L1, PDE2A, PDE4DIP, PDE6A, PDE6H, PEX10, PGAP4, PGBDF, PGM1, PHKG1, PHLDA2, PIGQ, PKHD1, PKP1, PLCB1, PLCG1, PLCZ1, PLEKHA4, PLEKHM1, PLK4, PLXND1, PNPLA1, POGLUT1, POLG, POLN, POLR1A, POU3F3, PPARGC1B, PPFIBP2, PPL, PPP1R3D, PPP2R1A, PPP2R3A, PPP4R1, PPP4R3B, PPP6R1, PRKACA, PRKAR1B, PRKCI, PRKD1, PRKN, PROSER1, PRR33, PRR35, PSMB8, PSMD1, PSTPIP1, PTCH1, PTCHD4, PTGER1, PTGFRN, PTPN23, PTPN4, PTPRA, PTPRB, PTPRR, PTPRS, PURA, QRICH2, R3HDML, RAB3A, RABEP1, RAC3, RAD17, RAD21L1, REM1, REM2, RGS2, RHOA, RHOBTB2, RHPN1, RIMS1, RIMS2, RMND5B, RNF2, RNF40, RPS15, RPS6KA1, RSPO4, RTN4IP1, RUNDC1, RUNX1T1, RXFP2, RYR1, SACK1G, SAP30L, SARS1, SCAF8, SCAMP1, SCN5A, SCN7A, SEC14L5, SEC23A, SEC24C, SECISBP2L, SEL1L3, SELL, SEMA4C, SETD4, SF3B2, SF3B3, SHLD1, SHPRH, SIDT1, SIRPB2, SIRT2, SLC11A1, SLC12A2, SLC18A3, SLC27A2, SLC2A10, SLC2A12, SLC35A5, SLC38A3, SLC38A8, SLC9D1, SLX4, SMC3, SMOX, SNRK, SNRNP200, SNRPC, SNX11, SORCS3, SORT1, SOX6, SOX9, SPATA31D1, SPEN, SPIRE2, SPMAP1, SPOP, SPTSSA, SRBD1, SRGAP1, SSRP1, ST8SIA3, STAP2, STK10, STK24, STK32C, STK35, STT3A, SUCNR1, SULF2, SURF2, SYNE1, SYT10, SYT16, SZT2, TACC1, TARS3, TAT, TBATA, TBCC, TCF25, TCHP, TCOF1, TDRD15, TEK, TENM3, TET2, TFAP4, TGM1, THAP8, THOC1, TINAG, TLE2, TMEM107, TMEM127, TMEM132D, TMEM154, TMEM175, TMEM240, TMEM39B, TMOD1, TMTC2, TNC, TNFAIP3, TNFRSF4, TNPO2, TNRC18, TOP2B, TP53, TRIM37, TRIP12, TRUB2, TSC2, TSHZ3, TTLL11, TTN, TUBA1B, TULP2, UBXN7, ULK3, UNC5B, UNC93B1, URB2, USP20, USP3, USP37, VLDLR, VPS13C, VSIG10L, WARS1, WASHC4, WDFY4, WDR37, WDR62, WDR81, XPO1, YARS2, ZBED8, ZBTB2, ZDHHC6, ZFP36L2, ZMYM4, ZNF132, ZNF142, ZNF160, ZNF236, ZNF292, ZNF358, ZNF438, ZNF483, ZNF652, ZNF687, ZNF749, ZNF800, ZNFX1, ZSCAN5A, ZSCAN5C

Column: 41467_2025_61712_MOESM3_ESM.xlsx-D4_De_novo_rec_exonic_vars-Supplementary_Data_4_De_novo_cohort-level_recurrence_of_exonic_variants_scored_with_AlphaMissense_PrimateAI3D_CADD_REVEL; 41467_2025_61712_MOESM3_ESM.xlsx-D4_De_novo_rec_exonic_vars-Unnamed_1
Genes (745): AACS, AARS1, ABCA1, ABCA13, ABCA3, ABCA6, ABCC5, ABHD12, ABHD15, ACAD10, ACO1, ACTN1, ACTN3, ADAM12, ADAMTS10, ADAMTS18, ADAMTS2, ADCY5, ADCY7, ADCY8, ADCY9, ADD3, ADGRB2, ADGRE5, ADGRV1, ADNP, AFAP1, AFG3L2, AGAP1, AHCTF1, AHNAK2, ALG10, ALK, ALPG, ALPP, ALS2, AMBRA1, AMFR, AMMECR1L, ANAPC4, ANKRD17, ANKRD44, ANO1, ANXA13, AOAH, AP5S1, AQP7, ARAP1, ARHGAP22, ARHGAP33, ARHGAP45, ASCL5, ASNS, ASPH, ASPN, ASXL3, ATP11A, ATP11B, ATP2A3, ATP2C2, ATP5F1A, ATP7B, ATP8A1, ATRNL1, ATXN1L, B4GALT7, BACH2, BANP, BAP1, BCAS3, BHLHE22, BIN1, BIRC6, BLTP1, BLTP2, BMPR2, BMS1, BPIFB4, BPIFB6, BRCA2, BRD3, BRINP2, BRWD1, BTBD17, BTRC, C1R, C1orf146, C4orf50, C5, C6orf89, CACNA1A, CACNA1C, CACNA1E, CADM3, CALM1, CAND1, CANT1, CAPN15, CARMIL3, CBL, CCDC6, CCDC89, CCKBR, CD36, CDC42BPB, CDH2, CDIN1, CDK10, CDK19, CDKL2, CENPX, CEP131, CEP295NL, CEP350, CEP44, CEP97, CFAP46, CFAP53, CFAP58, CFAP61, CHD8, CHKA, CHMP1A, CHRNE, CHSY1, CITED2, CLCN7, CLDN11, CLEC1B, CLNK, CMTR1, CNDP2, CNNM2, CNOT12, CNTN6, CNTNAP1, CNTNAP2, COG4, COL18A1, COL4A1, COL5A1, COL6A3, COPG1, CPAP, CPEB4, CPS1, CROCC, CSMD1, CSNK1A1, CTBP2, CWF19L2, CYP27B1, DAAM2, DACH1, DCAF4, DCHS1, DCTD, DEF6, DENND2A, DGKH, DHX9, DLK2, DNAAF9, DNAH3, DNAH6, DNAH9, DNAJC1, DNAJC6, DNAJC7, DPH7, DPP4, DPY19L3, DPYSL4, DRC11, DSC2, DSCAML1, DSG3, DST, DTNA, DUOX1, DUSP1, DUSP14, DUSP4, EBF3, EBF4, EDEM3, EDN3, EGLN1, EGR1, EIF2AK2, EIF3B, EIF5A, EIPR1, ELMOD1, EML4, ENGASE, ENPP2, EP400, EPB41L1, EPB41L2, EPHA4, EPHA7, EPHX1, ERICH3, ESRP2, ETAA1, EXOC6, EXOG, EXT1, EZH1, FAHD2A, FAM120A, FAM162B, FAM178B, FAM209A, FASTK, FAT1, FAT3, FAT4, FBH1, FBN1, FBN2, FBXO28, FBXW5, FCGR2B, FCRL2, FCSK, FHIP2B, FLG, FN1, FOXB1, FOXK2, FSD1L, FSIP2, FUS, G3BP2, GABRB2, GABRG2, GAK, GAN, GDF11, GFM2, GGA3, GJC3, GK3, GLE1, GLI3, GLUL, GOLM2, GPATCH3, GPR180, GRHL2, GRIK4, GRM2, GRM6, GSPT1, GTF2H4, GVQW3, H1-2, H3-3A, H4C5, HBS1L, HCAR2, HCN4, HEATR1, HECTD1, HERC1, HES2, HFM1, HIVEP1, HMCN2, HNRNPK, HNRNPUL1, HOXA1, HOXD8, HSD11B1, HSD17B6, HSPH1, HYAL3, HYDIN, ICE1, ICE2, IFNA21, IFT122, IGFN1, IGHMBP2, IGSF8, IL12RB2, IL27RA, INKA1, INTS1, IQGAP1, IRF2BPL, ITGAX, JAK2, JAKMIP1, KATNB1, KCNC2, KCNC3, KCNH3, KCNK3, KCNMA1, KDM7A, KIAA1549, KIF1A, KIF21A, KIF5B, KIT, KLB, KLF10, KLF7, KLHL26, KLHL32, KLHL7, KLHL8, KLRC3, KMT2A, KMT2B, KMT2D, KNTC1, KPNB1, KPTN, KRT10, KRT78, KRTAP9-7, KSR2, KY, LAMA3, LAMA4, LAMA5, LCK, LDLRAD2, LETMD1, LHFPL2, LONP1, LRP1B, LRP2, LRRC27, LRRC36, LRRC7, LRRC8A, LRTM3, LRWD1, LYRM1, MACIR, MADD, MAEA, MAGEL2, MAN1B1, MAN2C1, MAP1B, MAP2K7, MAP3K20, MAPKAPK3, MAST2, MBD6, MCM2, MCM6, MED12L, MED13, MED13L, MEGF11, MEI4, MEP1A, MGA, MGAM2, MGAT1, MIB2, MICU3, MINDY3, MKI67, MON2, MORC3, MRC1, MROH1, MRPS12, MRPS15, MRTFB, MS4A12, MSH2, MSLN, MST1R, MTMR9, MTTP, MUC17, MUC5B, MUL1, MXD1, MYBBP1A, MYBL1, MYBPC1, MYBPC3, MYEF2, MYO10, MYO1F, MYO3B, MYO5C, MYO9B, N4BP1, NACA, NAPRT, NAT10, NBEA, NBEAL1, NBEAL2, NBPF12, NCAPD3, NCBP1, NCLN, NCOA2, NCOA3, NDST4, NEB, NEK11, NEK4, NF1, NHERF4, NHSL3, NISCH, NLRP11, NLRP4, NLRP7, NMD3, NOL9, NOP53, NOTCH1, NPNT, NRAP, NRBP1, NRCAM, NRXN1, NRXN2, NSUN7, NTRK2, NUDC, NUP85, NYAP2, OBSCN, OBSL1, ODC1, OLFM3, OPA1, OPN5, OR10H5, OR13C4, OR13F1, OR1E2, OR2G6, OR2H1, OR52E6, ORC4, OSBPL6, OTOL1, OVOL2, OXA1L, OXSM, PAFAH1B3, PATJ, PCDHB2, PCDHGC5, PCF11, PCGF6, PCP4L1, PDE2A, PDE4DIP, PDE6A, PDE6H, PEX10, PGAP4, PGBDF, PGM1, PHC2, PHKG1, PHLDA2, PIGQ, PKD1, PKD1L3, PKHD1, PKP1, PKP4, PLCB1, PLCG1, PLCZ1, PLEKHA4, PLEKHM1, PLK4, PLXND1, PNPLA1, POGLUT1, POLG, POLN, POLR1A, POU3F3, PPARGC1B, PPFIBP2, PPIL4, PPL, PPM1D, PPP1R26, PPP1R3D, PPP1R7, PPP2R1A, PPP2R3A, PPP4R1, PPP4R3B, PPP6R1, PRKACA, PRKAR1B, PRKCI, PRKD1, PRKN, PROSER1, PRR33, PRR35, PSMB8, PSMC3IP, PSMD1, PSTPIP1, PTCH1, PTCHD4, PTGER1, PTGFR, PTGFRN, PTPN23, PTPN4, PTPRA, PTPRB, PTPRR, PTPRS, PURA, PXDN, PXN, QRICH2, R3HDML, RAB3A, RABEP1, RAC3, RAD17, RAD21L1, RAI1, RASSF9, REM1, REM2, REXO1, RGS2, RHOA, RHOBTB2, RHPN1, RIMS1, RIMS2, RLN3, RMND5B, RNF2, RNF40, RPS15, RPS6KA1, RSPO4, RTN3, RTN4IP1, RUNDC1, RUNX1T1, RXFP2, RYR1, SACK1G, SAP30L, SARS1, SCAF8, SCAMP1, SCN5A, SCN7A, SEC14L5, SEC23A, SEC24C, SECISBP2L, SEL1L3, SELL, SEMA4C, SETD3, SETD4, SETD5, SF3B2, SF3B3, SHANK2, SHLD1, SHPRH, SIDT1, SIRPB2, SIRT2, SLC11A1, SLC12A2, SLC13A1, SLC18A3, SLC22A11, SLC26A9, SLC27A2, SLC2A10, SLC2A12, SLC35A5, SLC38A3, SLC38A8, SLC9D1, SLX4, SMC3, SMOX, SNRK, SNRNP200, SNRPC, SNX11, SORCS3, SORT1, SOX4, SOX6, SOX9, SPATA31D1, SPEN, SPIRE2, SPMAP1, SPOP, SPTSSA, SRBD1, SRGAP1, SSRP1, ST6GALNAC1, ST8SIA3, STAP2, STARD9, STK10, STK24, STK32C, STK35, STRA6, STT3A, SUCNR1, SULF2, SURF2, SYNE1, SYT10, SYT16, SZT2, TACC1, TARBP1, TARS3, TAT, TBATA, TBCC, TBCK, TCF25, TCF4, TCHP, TCOF1, TDRD15, TDRD6, TEK, TENM3, TET2, TEX52, TFAP4, TGM1, THAP8, THOC1, TINAG, TLE2, TM2D2, TMEM107, TMEM127, TMEM132D, TMEM154, TMEM175, TMEM240, TMEM39B, TMOD1, TMTC2, TNC, TNFAIP3, TNFRSF4, TNPO2, TNRC18, TOP2B, TP53, TRA2B, TRAF3, TRIB3, TRIM37, TRIP12, TRUB2, TSC2, TSHZ3, TSPEAR, TTLL11, TTN, TUBA1B, TULP2, TYRO3, UBXN7, ULK3, UNC5B, UNC93B1, URB2, UROC1, USP20, USP3, USP34, USP37, USP42, VLDLR, VPS13C, VSIG10L, VWA5B2, VWCE, WARS1, WASHC4, WDFY4, WDR37, WDR62, WDR81, XPO1, YARS2, YY1AP1, ZBED8, ZBTB2, ZC3H14, ZDHHC6, ZFP36L2, ZMYM4, ZMYND12, ZNF107, ZNF132, ZNF142, ZNF160, ZNF236, ZNF292, ZNF358, ZNF423, ZNF438, ZNF483, ZNF652, ZNF687, ZNF749, ZNF782, ZNF800, ZNF84, ZNF865, ZNFX1, ZSCAN5A, ZSCAN5C

Column: 41467_2025_61712_MOESM3_ESM.xlsx-D7_Indiv_genomic_comphet_vars-Unnamed_1
Genes (883): AAAS, ABCA1, ABCA2, ABCA4, ABCA5, ABCA7, ABCA8, ABCD2, ABHD12, ABTB1, ACADM, ACCSL, ACIN1, ACSL1, ADAM15, ADAMTS13, ADAMTS16, ADAMTS4, ADAMTSL1, ADAMTSL2, ADARB1, ADCK1, ADGRA3, ADGRE3, ADGRF3, ADGRF4, ADGRL1, ADGRV1, AGAP2, AGRN, AHI1, AHNAK, AK9, AKAP13, AKAP6, AKAP9, ALDOA, ALS2, ALS2CL, AMOTL2, AMPH, AMZ2, ANK1, ANK2, ANK3, ANKAR, ANKLE2, ANKRD16, ANKRD27, ANKRD31, ANKRD33, ANKRD50, ANKS1B, ANO2, APBB2, APCDD1L, APEX1, APOB, APPL2, ARAP2, AREL1, ARHGAP10, ARHGAP26, ARHGEF18, ARHGEF19, ARHGEF40, ARMC2, ARMC8, ARRDC1, ASPH, ASTN1, ASXL3, ATG4D, ATM, ATP6V0A2, ATP6V0E2, ATP7B, ATXN1, ATXN2, ATXN2L, BBS4, BFSP1, BHLHA15, BLK, BLTP2, BLTP3A, BOD1L1, BPIFB2, BRCA2, BRSK2, BRWD1, BSN, C1orf167, C2CD5, C4orf54, C7orf33, CACNA1B, CACNA1E, CACNA1G, CACNA1H, CACNA1S, CACNB2, CAD, CAMK2G, CAMSAP1, CAPN1, CAPN15, CAPN9, CARMIL2, CATSPERG, CATSPERT, CBFA2T3, CC2D1A, CC2D1B, CCDC191, CCDC63, CCDC81, CCDC88A, CCDC88C, CCRL2, CCT5, CD5, CDH13, CDH22, CDH23, CDH8, CDK12, CDK5RAP1, CDK5RAP2, CEACAM16, CELSR2, CELSR3, CENPT, CEP128, CEP290, CEP350, CEP68, CFAP43, CFAP46, CFAP54, CFTR, CHD2, CHD3, CHID1, CHL1, CHRNA1, CHSY3, CHTF18, CIC, CILP, CLC, CLCN6, CLIC5, CLIP1, CLYBL, CMYA5, CNGA3, CNGB1, CNTN3, CNTN4, CNTNAP2, CNTRL, COBL, COL12A1, COL17A1, COL1A1, COL1A2, COL28A1, COL4A2, COL5A1, COL6A2, COL7A1, CORIN, CORO1A, COX20, CPA5, CPNE4, CRB1, CREB3L1, CREB3L2, CRISPLD2, CRNN, CROCC, CSMD1, CSPG4, CTBP2, CTTNBP2, CUEDC2, CUX1, CYB5B, CYLC2, CYP1A1, CYP3A4, CYP4F2, CYP4F3, DAB2IP, DAG1, DAP3, DCHS1, DDRGK1, DDX10, DDX51, DENND2B, DGKD, DHX38, DISP2, DKK3, DLC1, DLGAP4, DMRT3, DMXL1, DNA2, DNAAF9, DNAH1, DNAH11, DNAH14, DNAH17, DNAH2, DNAH5, DNAH6, DNAH7, DNAH8, DNAH9, DNAJC10, DNAJC13, DOCK10, DOCK4, DOCK6, DOCK8, DPF3, DPH5, DPP9, DPT, DROSHA, DST, DYSF, DZIP1, ECM2, ECPAS, EDN1, EEA1, EEFSEC, EGFL7, EHMT1, EMC1, ENPP3, ENTREP1, EOMES, EPHA3, EPHA5, EPPK1, ERBB3, ERCC4, ERCC6, ERICH1, ESYT3, EXD3, EXO1, EXO5, EXPH5, FAM135B, FAM170B, FAM171A2, FAM171B, FAM186A, FAM234A, FANCA, FANCI, FASTKD4, FAT1, FAT2, FAT3, FAT4, FBH1, FBN1, FBN3, FBRSL1, FBXL15, FBXW5, FCSK, FGR, FHAD1, FHIT, FHOD3, FLNC, FLRT1, FMN1, FN1, FRAS1, FZD1, GABRB3, GABRR2, GAD1, GALNT16, GALNT17, GAR1, GCN1, GDPD4, GFPT2, GLB1L3, GLI3, GNL2, GOT1L1, GPA33, GPATCH1, GPBP1, GPR153, GPR155, GPR17, GRB14, GREB1, GRIN3A, GRIN3B, GSDMC, GSE1, HDAC4, HEATR1, HEATR5B, HEATR9, HECTD4, HELB, HELLS, HELZ2, HERC1, HERC5, HGSNAT, HIPK3, HIVEP1, HJV, HMCN1, HMCN2, HOOK2, HOXD10, HPX, HSPG2, HTT, IARS2, IFT172, IGFALS, IGFN1, IGSF10, IGSF6, IGSF9, IGSF9B, IL11, IL17RC, IL18BP, IL20RB, ILDR1, INF2, INSYN2B, INVS, IPPK, IRAK4, IRF2BPL, ITGA2, ITGA4, ITGA6, ITGAD, ITGAX, ITPR2, ITPR3, IZUMO1, KALRN, KANK1, KANK2, KAT6A, KAZN, KCNA10, KDM2B, KIAA0319L, KIAA0586, KIAA2012, KIF16B, KIF1A, KIF1B, KIF20B, KLC4, KLK12, KMT2D, KNL1, KRT6B, KRT74, KRTAP11-1, KY, KYAT3, L3HYPDH, LAMA1, LAMA3, LAMA5, LARS1, LAX1, LCN1, LCP2, LGMN, LIG1, LIMCH1, LMF1, LMTK2, LOXL3, LOXL4, LPCAT4, LPIN2, LRIG2, LRMDA, LRP1B, LRP2, LRPPRC, LRRC32, LRRC8E, LRWD1, LZTS1, MACC1, MACF1, MACROD2, MAGI2, MALRD1, MAMDC4, MAN2A2, MAN2C1, MANSC1, MAP1B, MAP3K1, MAPK7, MAPK8IP3, MAPK9, MARVELD2, MAST2, MBD5, MCC, MCMBP, MDN1, MED11, MEGF6, MEIOC, MEIS3, METTL21A, MFHAS1, MFRP, MFSD12, MGAT4C, MICAL2, MIPEP, MLH3, MLIP, MLLT1, MLPH, MLXIPL, MME, MMP20, MMRN2, MOGAT2, MON2, MORC1, MORF4L1, MORN1, MPDZ, MPV17, MRAP2, MRE11, MRGPRE, MROH2A, MRTFB, MSL2, MTHFS, MTR, MUC16, MUC17, MUS81, MYH10, MYH4, MYH7B, MYH8, MYO10, MYO15A, MYO15B, MYO18A, MYO1A, MYO1E, MYO3B, MYO7A, MYO9A, MYO9B, MYOF, MYOM1, MYOZ1, N4BP2, NAA35, NAB1, NALCN, NAV2, NBAS, NBEA, NCAM2, NCAPD3, NCKAP5, NCOA2, NCOA6, NDUFAF8, NEB, NEBL, NECTIN4, NEUROG3, NFATC2, NGFR, NIBAN2, NIBAN3, NID1, NID2, NLRC5, NLRP7, NME6, NOL8, NOS1, NOX3, NPHP4, NPLOC4, NPM3, NRG2, NRXN3, NSD1, NTHL1, NTNG2, NUP160, NUP188, NUP205, NVL, OAS3, OBSCN, OPN4, OR2AP1, OR5P2, OR6B1, OR7G1, ORC3, OSGEP, OTOF, OTOGL, OTUD4, OXNAD1, P2RX2, P4HA3, PADI2, PAH, PAPLN, PARD3B, PARP14, PARVA, PCDH15, PCDH9, PCLO, PCNT, PCNX1, PCNX3, PCSK4, PDE3A, PDE5A, PDE8B, PDHX, PDILT, PDZD2, PEX12, PEX6, PFKP, PGRMC2, PHTF2, PHYH, PIEZO1, PIEZO2, PIGN, PITPNM2, PITRM1, PKD1, PKDCC, PKHD1, PKHD1L1, PKLR, PKMYT1, PKP1, PLB1, PLCB2, PLCB4, PLCE1, PLCH2, PLD1, PLEC, PLEKHG1, PLEKHG4B, PLEKHG7, PLEKHH1, PLEKHH2, PLOD3, PLXNA4, PNKD, PNPT1, POLE, POLL, POLQ, POLR1A, POLR1C, POLR3B, POLRMT, POMGNT1, POMT1, POU2AF3, PPARGC1B, PPP1R26, PPP1R3A, PPRC1, PRDX3, PRKCD, PRKCI, PRKDC, PRTN3, PSD3, PTPN13, PTPN21, PTPN4, PTPRG, PTPRN2, PTPRS, PTPRZ1, PUM1, PUSL1, PYGM, QNG1, QTRT2, RAB11FIP3, RABEP2, RABGGTA, RADIL, RANBP10, RAP1GAP, RAPGEF4, RASGRF2, RCE1, RELN, RESP18, RGL1, RHBDL2, RHBG, RHOJ, RIMBP2, RIMS2, RIN2, RIN3, RLF, RNF103, RNF19A, RNF207, RNF213, RNLS, ROBO2, ROCK2, ROR1, RP1, RP1L1, RPA1, RPAIN, RRBP1, RREB1, RRP9, RTTN, RUNX1, RUNX2, RYR1, S1PR2, SACK1H, SARDH, SARM1, SAXO1, SAYSD1, SCARA3, SCFD2, SCN10A, SCN4A, SCN5A, SCN9A, SDK1, SDK2, SEC24D, SEL1L3, SEMA3A, SEMA3G, SEPTIN10, SERPINB13, SETD2, SFMBT2, SFRP4, SH2D2A, SH2D3C, SH3D19, SHANK1, SHLD1, SHROOM3, SIN3A, SKOR1, SLC12A3, SLC25A48, SLC26A1, SLC28A3, SLC39A4, SLC44A2, SLC4A11, SLC5A10, SLC6A13, SLC6A7, SLC8A3, SLC9A9, SLF2, SLMAP, SLX4, SMG6, SMIM29, SMIM7, SNED1, SNTG1, SNTG2, SOAT1, SORT1, SP100, SPATA16, SPATA31E1, SPATA31G1, SPECC1, SPEG, SPIDR, SPINK5, SPINT1, SPIRE2, SPTB, SPTBN4, SPTBN5, SREBF1, SRPRB, STAB1, STEAP2, STK10, STX12, SUCLG1, SUSD4, SVEP1, SYDE2, SYNE1, SYNE2, SYNM, SYT8, SYTL3, TACC2, TAF1C, TAF1L, TAF4B, TANC2, TAP1, TARBP1, TARS1, TAS1R3, TASOR2, TBC1D14, TBC1D17, TBC1D21, TBX4, TBXA2R, TDRD12, TECPR1, TEKT4, TELO2, TENM3, TENM4, TENT4B, TEX15, TEX264, TG, TGM7, THRB, THSD7B, TICRR, TIGD4, TLL2, TLN2, TMEM132A, TMEM132D, TMEM151A, TMEM260, TMEM54, TMPRSS11F, TMTC2, TNC, TNRC6A, TNS3, TNS4, TOGARAM1, TONSL, TOP1MT, TOX2, TP53BP2, TPRG1, TPRN, TRANK1, TRAP1, TRAPPC9, TRIM14, TRIP11, TRIT1, TRMT44, TRPC4AP, TRPM1, TRPM4, TRPM5, TSC2, TSPAN32, TTC27, TTN, UBASH3A, UBE3B, UBR4, UGGT2, UGT8, ULK1, UMODL1, UNC13C, UNC45A, UQCRC1, URB1, USH2A, USO1, USP20, USP24, USP34, USP47, USP53, USP6, UST, UTRN, UVRAG, VEPH1, VPS13B, VPS13C, VPS35L, VPS37A, VPS45, VPS50, VTI1A, VWA5A, VWA8, WDFY4, WDR11, WDR19, WDR27, WFS1, WIZ, WWC1, XDH, XRCC5, YBX3, YEATS2, YPEL3, YTHDC2, ZAN, ZBTB20, ZBTB7C, ZC3H13, ZC3H18, ZDBF2, ZDHHC11, ZDHHC20, ZFAT, ZFHX2, ZMAT4, ZMIZ1, ZNF142, ZNF175, ZNF212, ZNF235, ZNF341, ZNF469, ZNF513, ZNF608, ZNF652, ZNF804A, ZRANB3, ZSCAN20, ZW10

Column: 41467_2025_61712_MOESM3_ESM.xlsx-D8_Gene_clusters_pathway-Unnamed_1
Genes (1058): ABCA2, ABCA3, ABCA6, ABCB5, ABCC2, ABCC5, ABCD1, ABHD12, ABI2, ACAD10, ACADM, ACO1, ACOX1, ACP4, ACTG1, ACTN1, ACTN3, ACTR6, ACVR1, ADAM12, ADAMTS18, ADAMTS2, ADCY5, ADCY9, ADD3, ADGRE5, ADGRG6, ADGRV1, ADNP, ADSS1, AFAP1, AFG2A, AFG2B, AFG3L2, AGTPBP1, AHDC1, AIFM1, AIFM3, AIRE, AK9, ALDH18A1, ALG1, ALG13, ALK, ALMS1, ALPK1, ALPL, ALS2, AMER1, AMFR, AMMECR1L, ANAPC4, ANK3, ANKLE2, ANKRD17, ANKRD44, ANTXR2, ANXA13, ANXA9, AP4M1, AP5S1, ARHGAP22, ARHGAP45, ARHGEF9, ARID1B, ARMC9, ARV1, ARX, ASAH1, ASAH2, ASCL5, ASNS, ASPH, ASXL1, ASXL2, ASXL3, ATAD2B, ATAD3A, ATN1, ATP11A, ATP11B, ATP13A2, ATP1A1, ATP1A3, ATP2C1, ATP2C2, ATP5F1A, ATP5F1D, ATP5PO, ATP6V1A, ATP7A, ATP9B, ATRNL1, ATRX, ATXN1L, ATXN7, AUTS2, AXIN2, B4GALT7, BABAM1, BACH2, BAIAP3, BAP1, BARD1, BCAS3, BCL11B, BHLHA15, BHLHE22, BICRA, BIRC6, BLTP1, BLTP2, BMPR2, BMS1, BRAF, BRCA2, BRWD1, BTRC, C5, C9orf72, CACNA1A, CACNA1B, CACNA1C, CACNA1D, CACNA1E, CACNA1G, CAD, CADM3, CALM1, CAMK2B, CAND1, CANT1, CAPN1, CAPN15, CARD10, CARMIL2, CARMIL3, CASK, CATSPER2, CBL, CCDC6, CCDC89, CCKBR, CCNO, CCRL2, CD1D, CDC42BPB, CDC45, CDH1, CDH2, CDIN1, CDK10, CDK13, CDK19, CDK8, CDKL2, CDKL5, CDO1, CDS1, CDS2, CEBPA, CELSR1, CEP44, CFAP210, CFAP53, CFTR, CHD2, CHD3, CHD5, CHD7, CHKA, CHKB, CHMP1A, CHRNA3, CHRNB1, CHRNE, CHSY1, CIT, CITED2, CLCN6, CLCN7, CLDN11, CLEC4C, CLIC5, CLPP, CLTC, CMTR1, CNDP2, CNNM2, CNOT12, CNTN6, CNTNAP1, CNTNAP2, COA1, COG4, COL1A1, COL1A2, COL2A1, COL4A1, COL5A1, COL5A2, COL6A1, COL6A3, COL7A1, COLQ, COPB2, COPS6, COPZ1, CORO1A, COX20, CPSF3, CPZ, CRAMP1, CREB3L2, CREBBP, CRELD1, CROCC, CSMD1, CTNNA1, CTNNB1, CTNS, CTSA, CUEDC2, CUL1, CYB5B, CYP27A1, CYP4F3, DAGLA, DARS2, DCAF4, DCHS1, DCP1A, DCTD, DCX, DDC, DDX3X, DEGS1, DENND2A, DES, DGKH, DHX9, DLK2, DLL4, DMD, DMPK, DNAAF9, DNAH11, DNAH9, DNAJB12, DNAJC10, DNAJC6, DNASE1L3, DNM1, DNM1L, DOCK9, DOHH, DONSON, DOT1L, DPH1, DPH5, DPH7, DPY19L3, DROSHA, DSC2, DSCAML1, DSP, DTNA, DUOX1, DYNC1H1, DYRK1A, E2F7, EBF2, EBF3, EED, EEF1A2, EFL1, EFTUD2, EGLN1, EHMT1, EIF2AK1, EIF2AK2, EIF3B, EIF4G2, ELFN1, EML5, ENG, ENPP2, ENTREP1, EP300, EPG5, EPHA7, EPN2, ERCC2, ERCC4, ERN2, ESPL1, ESRP2, ESRRG, EVI5, EXOC6, EXOG, EXT1, EZH1, F5, FA2H, FAM120A, FAM162B, FAM171A2, FAM177A1, FAS, FAT1, FAT3, FAT4, FBH1, FBN1, FBN2, FBXL15, FBXO11, FCSK, FGF12, FHL1, FITM2, FKRP, FLG, FLNA, FMR1, FN1, FNIP1, FOXG1, FRY, FSD1L, FUS, G3BP2, GABRA3, GABRB2, GABRG2, GALNT16, GAN, GATA2, GATAD2B, GATM, GBE1, GCH1, GDF11, GET4, GFAP, GFM2, GGA3, GIPC1, GLUL, GLYR1, GNAO1, GNAQ, GNAS, GNB1, GNB2, GPC5, GPHN, GPR180, GRIA4, GRIK4, GRIN2A, GRIN2B, GRK5, GRM2, GRM7, GTF2H4, GUK1, GYG1, H4C5, HADHA, HADHB, HBP1, HBS1L, HCAR2, HCFC1, HCN4, HDAC8, HEATR1, HECTD1, HECW2, HEPACAM, HERC1, HES2, HGSNAT, HJV, HMGCR, HNRNPA1, HNRNPC, HNRNPK, HNRNPUL1, HOXD8, HPS3, HSPA12A, HSPA9, HSPB8, HSPG2, HTRA1, HTRA2, HTT, HUWE1, HYAL3, HYDIN, ICE1, IFIH1, IFT172, IFT80, IGFN1, IGHMBP2, IGSF6, IGSF8, IKBKG, IKZF2, IL20RB, IL6ST, INTU, IPO11, IQCB1, IQGAP1, IQSEC1, IRAK4, IREB2, IRF2BPL, ITGAX, ITPA, ITPR1, JAG1, JAG2, JAK2, JAKMIP1, KANSL1, KARS1, KCNA2, KCNC1, KCNC2, KCNC3, KCNH3, KCNK3, KCNMA1, KCTD7, KDM1B, KDM3B, KDR, KIDINS220, KIF1A, KIF20B, KIF21A, KIF26A, KIF2A, KIF5B, KIN, KIT, KLF10, KLF6, KLF7, KLHL26, KLHL32, KLHL7, KLHL8, KMO, KMT2A, KMT2B, KMT2C, KMT2D, KNTC1, KPNA4, KPNB1, KRAS, KRT74, KRT9, KSR2, KY, L2HGDH, LAMA1, LAMA3, LAMA4, LAMA5, LAMB4, LARP7, LETMD1, LHFPL2, LIPT1, LMNA, LMNB1, LMOD1, LONP1, LRP6, LRRC27, LRRC36, LRRC7, LRRC8A, LRRK2, LRRN2, LRTM3, LTBP4, LZTR1, MADD, MAEA, MAGEL2, MAGT1, MAMDC4, MAN2C1, MAP2K1, MAP2K2, MAP2K7, MAP3K20, MAP4, MAPK8IP3, MAPKAPK3, MARCKS, MAST1, MAST2, MAST3, MAST4, MATN1, MBD5, MBD6, MCCC2, MCM6, MECP2, MECR, MED11, MED12, MED12L, MED13L, MEF2C, MEGF11, MEGF8, MEP1A, METTL21A, MFN2, MFSD12, MGA, MGAT1, MICALL1, MICU3, MIEF1, MINDY3, MIPEP, MKI67, MLEC, MME, MN1, MORC2, MORC3, MORN1, MPEG1, MPO, MPV17, MRE11, MROH1, MRPL33, MRPS12, MRPS34, MRTFB, MSL2, MSTO1, MT-ND1, MTHFS, MTMR8, MTMR9, MTOR, MTSS2, MTTP, MUC6, MVK, MYBL1, MYBPC1, MYCBP2, MYEF2, MYH2, MYO15A, MYO1F, MYO3B, MYO5C, MYO7A, MYO9B, N4BP1, NAA10, NAB1, NACA, NACC1, NADK2, NAGLU, NALCN, NAPRT, NARS1, NAV2, NBAS, NBEA, NCAM1, NCAPD3, NCBP1, NCLN, NCOA2, NCOA3, NDUFAF8, NEB, NECTIN4, NEURL4, NEUROD2, NEUROG3, NF1, NFATC1, NFIX, NFKB2, NGLY1, NHERF4, NHSL3, NISCH, NLRP11, NLRP12, NLRP3, NLRP4, NLRP7, NMD3, NOC4L, NOD2, NOP53, NOS1, NOSTRIN, NOTCH1, NPC1, NPHP1, NPM3, NR2F2, NR5A1, NRAP, NRBP1, NRCAM, NRXN1, NRXN2, NSD2, NSF, NSUN7, NT5DC1, NTHL1, NTNG2, NTRK2, NUBPL, NUDC, NUDT2, NUP85, NUP98, NVL, NYAP2, OBSCN, OBSL1, ODC1, OLFM3, OPA1, OPHN1, OR6B1, ORC4, OTOL1, OTUD5, OXA1L, OXNAD1, P4HA3, PADI2, PAFAH1B3, PAH, PAPLN, PAPSS1, PATJ, PCF11, PCM1, PCNX3, PCYT2, PDE2A, PDE6A, PDE6H, PDGFB, PDHA1, PDHX, PDP2, PEX1, PEX11B, PEX12, PEX6, PGM1, PGRMC2, PHC2, PHIP, PHKG1, PHLDA2, PHYH, PI4KA, PIEZO2, PIGN, PIGQ, PIGS, PIK3CA, PIP5K1C, PKD1, PKP4, PLA2G6, PLCB1, PLEKHA4, PLEKHA8, PLEKHG7, PLK4, PLS3, PLXNA1, PLXND1, PMP22, POC1A, POC5, POGLUT1, POGZ, POLG, POLN, POLR1A, POLR1C, POLR3A, POLR3B, POMP, PPARGC1B, PPFIA3, PPIL4, PPL, PPM1D, PPP1R26, PPP2R1A, PPP2R3A, PPP3CA, PPP4R1, PPP4R3B, PQBP1, PRDM16, PRDX3, PRELID3B, PRELP, PRKAR1B, PRKCI, PRKDC, PRNP, PROS1, PROZ, PRPS1, PRR35, PRSS36, PRUNE1, PSEN1, PSMB8, PSMC3IP, PSMD1, PSMD12, PSTPIP1, PTCH1, PTCHD4, PTGER1, PTGFR, PTGFRN, PTPN11, PTPN4, PURA, PUS7, PYROXD1, QNG1, QRICH1, QRICH2, R3HDML, RAB3A, RAB5B, RAB5C, RABEP1, RAC3, RAD51, RAF1, RAI1, RAPGEFL1, RARS2, RBM28, RBMXL3, RCE1, RERE, RFC1, RFC4, RGS2, RHBDL1, RHBDL2, RHOA, RHOBTB2, RIMS1, RIMS2, RINT1, RMND5B, RNASEH2A, RNF13, RNF2, RNF40, RNH1, ROGDI, ROR2, RORA, RPA1, RPF2, RPL13, RPS6KA1, RPS6KA3, RRAGD, RRBP1, RTN2, RTN4IP1, RUSC1, RXFP2, RXRG, RYR1, SACK1G, SAMD9, SAP30L, SARS2, SASS6, SATB1, SCAMP1, SCARB2, SCN1A, SCN2A, SCN4A, SCN5A, SCN7A, SCN8A, SDHA, SDHD, SEC14L5, SEC23A, SEC24C, SECISBP2L, SELENON, SELL, SEPHS1, SEPSECS, SERPINA1, SERPINA10, SET, SETD3, SETD4, SETD5, SEZ6L, SF3B2, SF3B3, SGCA, SGK2, SGSH, SHANK2, SHLD1, SHPRH, SIDT1, SIRT2, SKOR1, SLC11A1, SLC12A2, SLC13A1, SLC17A5, SLC18A3, SLC1A7, SLC20A2, SLC25A42, SLC25A46, SLC25A48, SLC26A9, SLC27A2, SLC35A2, SLC38A8, SLC4A5, SLC52A3, SLC6A6, SLC9D1, SLX4, SMARCC2, SMC3, SMN1, SMO, SNAPC4, SNIP1, SNRK, SNRNP200, SNRPC, SNUPN, SNX11, SON, SORD, SORT1, SOX11, SOX4, SOX5, SOX6, SPEN, SPG11, SPG7, SPINK1, SPOP, SPTBN1, SPTBN2, SPTSSA, SRBD1, SRCAP, SREBF2, SSR4, SSRP1, ST8SIA3, STAG2, STAP2, STARD9, STIM1, STK24, STRC, STT3A, STX16, STXBP1, SUCNR1, SULF2, SUN1, SYNE1, SYNGAP1, SZT2, TACC1, TANGO2, TAOK1, TAT, TAX1BP3, TBCD, TBCK, TBL1XR1, TBX15, TBX2, TCF25, TCF4, TCF7, TCHP, TCIRG1, TCOF1, TDRD6, TEK, TELO2, TENM4, TFAP4, TG, TGFB1, TINAG, TK2, TLR7, TMEM107, TMEM132D, TMEM161B, TMEM175, TMEM256, TMEM94, TNC, TNFSF18, TNPO2, TNRC18, TNXB, TOMM70, TONSL, TOP3A, TOR1AIP1, TP53, TRA2B, TRAF3, TRAF7, TRAPPC4, TRIM37, TRIM41, TRIM8, TRIO, TRIP11, TRIP12, TRPM4, TRPM5, TRPS1, TSC2, TSHZ3, TSPAN4, TSPEAR, TSPO, TTI1, TTLL11, TTN, TUB, TUBB2A, TUBB4A, TUBB4B, UBA1, UBA5, UBAP1, UBN1, UBXN7, UCHL1, UGP2, ULK3, UNC45A, UNC5B, UNC80, UNC93B1, UQCRFS1, USP37, USP42, USP7, USP9X, UTP6, VAMP2, VARS1, VARS2, VGLL2, VGLL3, VLDLR, VPS13C, VPS13D, VPS37A, VPS51, VPS9D1, VSIG10L, VWA5B2, VWCE, WAC, WARS2, WASHC4, WDR37, WDR62, WDR73, WDR81, WDR90, WNT1, WWOX, XPO1, XPO6, XRN1, YARS2, YBX3, YPEL3, ZBTB47, ZC4H2, ZDHHC11, ZDHHC19, ZDHHC6, ZFAT, ZFP36L2, ZMPSTE24, ZMYND12, ZMYND19, ZNF107, ZNF142, ZNF146, ZNF236, ZNF282, ZNF292, ZNF331, ZNF423, ZNF438, ZNF528, ZNF592, ZNF652, ZNF687, ZNF787, ZNF800, ZNF865

Column: 41467_2025_61712_MOESM3_ESM.xlsx-D9_Pathway_enrichment_results-Unnamed_5; 41467_2025_61712_MOESM3_ESM.xlsx-D9_Pathway_enrichment_results-Unnamed_6
Genes (176): ABCC5, ABCD1, ACOX1, ADCY5, ALK, ALPK1, ANAPC4, ANKLE2, ARID1B, ASXL1, ATP1A3, ATXN1L, AUTS2, AXIN2, B4GALT7, BAP1, BMPR2, BRAF, BTRC, CACNA1A, CACNA1B, CACNA1C, CACNA1D, CACNA1G, CAMK2B, CBL, CDH2, CFTR, CLTC, CNTNAP1, COL1A1, COL2A1, COL4A1, COL5A2, COL6A3, COPB2, COPZ1, CREB3L2, CREBBP, DAGLA, DARS2, DCP1A, DDC, DLL4, DMD, DNM1, DOT1L, DPH1, DPH5, DUOX1, EED, EHMT1, EP300, F5, FBN1, FOXG1, GABRA3, GATAD2B, GGA3, GLUL, GNAO1, GNAS, GNB2, GPC5, GRIA4, GRIN2A, GRIN2B, GRK5, GRM7, GTF2H4, HADHA, HCFC1, HCN4, HERC1, IFT172, IKBKG, IL6ST, IRAK4, ITPR1, JAG1, JAK2, KIF5B, KIT, KMT2A, KMT2C, KRAS, LAMA1, LAMA4, LAMA5, LMNA, MAP2K1, MAP2K2, MAP2K7, MEF2C, MGA, MME, MPO, MPV17, MTOR, NARS1, NBAS, NCAM1, NCOA2, NECTIN4, NF1, NFKB2, NOD2, NOTCH1, NR2F2, NSD2, NTRK2, P4HA3, PAPSS1, PDE2A, PDE6H, PDGFB, PGM1, PIK3CA, PLA2G6, PLCB1, POMP, PPP2R1A, PPP2R3A, PPP3CA, PPP4R3B, PRKCI, PSEN1, PSMB8, PSMD1, PSMD12, PTCH1, PTGFR, PTPN11, PTPN4, RAB5B, RAF1, RARS2, RHOA, RHOBTB2, RIMS2, RINT1, RNF2, RPS6KA1, RPS6KA3, RXFP2, RYR1, SAP30L, SARS2, SCN2A, SERPINA1, SERPINA10, SIRT2, SMARCC2, SMO, SPOP, SPTBN1, SPTBN2, STIM1, STXBP1, TBL1XR1, TCF7, TG, TGFB1, TNC, TP53, TRAF3, TRIM37, TUBB2A, TUBB4A, TUBB4B, VARS1, VARS2, VLDLR, WARS2, WNT1, XRN1
